Gene lists read by software from the paper's tables and supplementary files (Rummagene). Names were converted to human gene symbols, whatever the organism studied; row order is not kept.

Genes (6): CD151, ICAM1, MADCAM1, VCAM1, CXCL16, AOC3
Column: 41575_2018_Article_20.nxml--Unnamed_0
Caption: liver, in contrast to most other organs in which recruitment occurs within the post-capillary venules7**1**  Mediators of immune cell recruitment across LSECsICAM1VCAM1VAP1Stabilin 1Stabilin 2MADCAM1HyaluronanCD151CXCL9–CXCL11CXCL16CX3CL1

Paper: PMC7096836
